Source: Rummagene, which extracts columns of genes from supplementary tables. Genes are given as human symbols even where the study used another organism, and not in the table's order.

Genes (20): C9, C3, CD82, MIEN1, BBS9, C7, C2, TBL1XR1, POLR3F, C6, PLAC8, C12orf57, C4A, CKLF, C5, POLR3G, NUCLEOLIN, POLR3H, SUPT20H, POLR3E
Column: 41467_2026_78524_MOESM1_ESM.pdf-5-C1

Genes (9): C7, CDV3, C4A, C5, C12orf57, C3, C9, C2, C6
Column: 41467_2026_78524_MOESM1_ESM.pdf-8-H40

Paper: PMC13774453
